Source: Rummagene, which extracts columns of genes from supplementary tables. Genes are given as human symbols even where the study used another organism, and not in the table's order.

Genes (11): TP53 SETBP1 EZH2 ASXL1 DNMT3A TET2 RUNX1 NPM1 SRSF2 WT1 CEBPA
Column: BNEO_NEO-2025-000669-mmc1.pdf-0-Mutation_N

Paper: PMC12796535
